Gene lists read by software from the paper's tables and supplementary files (Rummagene). Names were converted to human gene symbols, whatever the organism studied; row order is not kept.

Genes (12): ARSB, GAA, GALC, GALNS, GLB1, GUSB, IDS, IDUA, LIPA, NAGLU, SMPD1, TPP1
Column: v1.xml-Table_1-Third_tier_Genotyping; 43856_2026_1703_MOESM3_ESM.xlsx-Sheet1-Analyte

Paper: PMC13507349
